Paper: PMC7738477
Gene lists read by software from the paper's tables and supplementary files (Rummagene). Names were converted to human gene symbols, whatever the organism studied; row order is not kept.

Column: Table_3.xlsx-ValidatedTargets-target_symbol; Table_3.xlsx-ValidatedTargets-target_ensembl
Caption: mirdb, pictar, pita, and targetscan databases. A total of 171 validated targets were found (**Supplementary Table 3**)  Click here for additional data file
Genes (128): GLI2 RUNX1T1 ETV5 PTEN HNRNPA1 MAX IGF1R PGF ORMDL1 ZBTB46 CDKN2A PAX8 WNT4 ARHGEF2 SLC12A7 PIAS3 APC2 OLFML2A TCF7 AXIN2 LAMB2 SMO BTG2 PIK3R5 TGFA SLC2A1 CCNE1 STAT5B PIK3CG VANGL2 ERN1 RASSF1 ITGAV AKT2 TRAF4 INKA2 GANAB VWA5A ABCC1 HNRNPA1L2 KCNK6 TAPBP E2F1 TGFB2 CXCL8 FGFR3 HMOX1 JUP RTL10 FZD5 H4C8 SLX4 AXIN1 SMAD3 CRK FZD3 SUFU PFKFB3 GRB2 ZC3H12D NOS2 ETS1 ANGEL1 PRKCB PML ARL6IP1 GTPBP2 WNT1 SACK1G MAPK3 LENG9 CAPNS1 TMEM132B FGF11 CASP9 FZD10 S100A16 TGFB3 ITGA3 MINK1 RAB4A FLT3 TRAF3 CSF2RA MMP2 PPM1F RAC2 COL4A2 MAPK9 PSMF1 BCL2L1 GOLGA8B RALGDS CBL EHHADH ZNF148 LIMD1 H2AC11 TNF RXRA TRAF1 CYCS PPARD GOLGA8A FAM193B C6orf47 CEBPA SACK1F SCAMP2 RAF1 NKX3-1 PRKCA RALA WNT11 IQSEC3 FGF9 UNK RARA SPINT3 ARNT2 DVL3 OSCAR SCO1 CDK6 CHRNB2 ID3 TCF7L2 NDUFV3

Column: Table_3.xlsx-PredictedTargets-target_symbol
Caption: mirdb, pictar, pita, and targetscan databases. A total of 171 validated targets were found (**Supplementary Table 3**)  Click here for additional data file
Genes (1065): CHL1 FANK1 PPIP5K1 TBC1D25 PIN4 INHBA UBFD1 ARHGEF12 FAM133B SPEG MAGEA9 YES1 ZC3H7B SNAPC2 NTRK3 FAM86B1 PGM5 MYO1C NRSN1 ACIN1 BICDL1 NPRL3 WRAP53 GRIA2 DYNC1I1 HIF1AN CDT1 USP9X H4C1 CYP1A1 MBNL3 LIN7A ODF2 H4C11 ZDHHC5 PPP5C MYO19 UNC13B FAM222B C17orf107 RBPMS SBNO2 B4GALT2 CD1E LILRB4 TMEM121B CHKB NTNG1 ATOSB FAXDC2 MAGEA8 CHRM3 FBXW5 OCSTAMP GUSB MAN2C1 RALGDS CPNE1 H2AX PHYHIP PCF11 NUDT18 FOXN1 SMNDC1 PCDHGC3 IGF1R SH3GL1 KDM6B EIF4E2 CAMK2D DECR1 CHCHD5 SMG5 IL20RB H4C5 NPAS4 DUSP16 RBM8A PLXNA2 ATXN2 DNAJA4 SNX15 LARP4B RFWD3 IL18BP TESK2 ECSIT NUTM2F TPGS2 SLC8A1 THRA ZNF827 PRX NDOR1 PLCB1 PLAT VSIG4 ABI2 MLEC MED1 RIMBP2 FBXO33 FHIP2B LRRC75A LRRC37A3 HAUS1 CCDC97 SHISA6 MRPS5 SNRPB SAMD14 LRRK2 PGPEP1 SMARCC2 KDM5A F13A1 CCDC149 ABCB6 CA3 ZSWIM5 NAMPT NXPH3 CLCN5 PNMA3 PTPRT ABCA13 TGM4 BATF2 TMEM268 RAP2B CC2D1A HAX1 ALDH1A2 ZFC3H1 NECTIN2 PCSK6 NXPH1 SYNGAP1 TSNAXIP1 EEF1AKMT3 ZSCAN5B NFKBIB DDX6 GOPC MRTFA CHRNA7 SNPH CREB1 PAK2 MTCL2 ERP29 C2CD2L IP6K1 PIK3R2 ADCY6 RNH1 CHP2 GFRA1 CPLX3 ULK2 FANCG ITGA5 BCAR1 HES5 ZNF3 SDIM1 PWWP2A XIRP1 PDCD1 IKZF1 COPZ1 ADAP2 KIF3C DBN1 UBE2I MGAT5 RASGRP2 ATP6V0B HM13 ZNF618 LOXL4 OPHN1 ZDHHC9 IL5 SLC35A1 PSMD3 CCAR2 MAFG FAM199X EMB RNF213 NFATC3 SLC25A48 DLG4 PIM1 AEN ZNF436 DNAJB5 CTIF TSPYL5 IKZF2 NUTM2B ACHE AGO2 CENPO FOXP1 ACTR1B RGS9BP STRIP1 ENHO GSG1L ADAMTS14 ADARB1 CSPG4 ASB6 MECR SIX1 RPL4 ALDOC ITM2B OTX2 LGR4 NOD2 TSPYL2 FSBP MAPRE2 GPM6A ATP5F1E CD6 KRTAP10-3 GLYCTK UBN2 SIRT3 RPP14 MAP1B LEFTY2 SYN2 RNF125 RUFY2 SMG1 H2AC15 MRNIP AOC1 SYNE1 TEX22 NUCB2 HRH3 ARHGEF2 ADCK5 KIAA1755 NFASC TSKU SEMA4G H4C7 GBP4 CDX1 PPARD PPP2R2C ACSS2 SLC25A11 H4C2 DNAJB1 ANKRD11 FAM135B RAB3B CACNA1I DLGAP2 DAPL1 LYNX1 KLHDC7A SPTBN2 CREBZF SYT6 GRM2 UBE2Z TMEM164 ACOT7 APLP1 PTPRD MARCHF5 ZNF132 CENPP STARD8 SHMT2 XCR1 ZBTB33 KLF6 ZNF148 NRF1 ERMP1 ZNHIT2 OGT SLC12A7 CELF5 OLFML2A RNF34 CIRSR GRK6 BCAP29 CHCHD3 FOXP4 TCHHL1 PGAP3 CALU TIAM1 ZNF638 PLEKHG3 HIVEP1 ONECUT2 FLNA MAMDC2 IQSEC2 ZNF423 IRF5 ENTHD1 NRP2 ERO1B GRIA3 BLTP3A GALNT13 ZNF385D GORASP1 SHANK3 NUTF2 ARHGAP32 MYO1B TCF19 IKZF4 H2AC13 PIWIL3 NSD1 GMEB1 SPATA32 EPO TPRA1 LNX2 ANKRD52 TXLNA CACNB3 SMPD3 KIAA0319L FBXL2 ETV6 UBE2W CACNG8 ELOVL6 H4C16 KSR2 SERINC5 NCF4 STYXL1 NPTX2 MUC22 MKRN1 SRCIN1 SRRM1 KDM7A ZBTB7C EBF3 DNAAF10 MARCHF8 SHROOM4 IKBKG PACSIN1 NKPD1 PELI3 RCVRN SDS PICALM ARB2A SNRPA1 TSC2 KRT71 SMYD5 MTUS1 DLX3 TAB1 STAT6 MAP3K9 TENT4B CTC1 IQCE PSMD14 H4C9 CADM3 PLEKHA1 SLC1A1 MAN1C1 RABEPK SYNGR1 CDH3 BRINP2 TTC7A PIGL RELL2 METTL14 ALPK3 SGIP1 TIAM2 LIMS2 ZFHX3 GPSM1 TGM5 WDR74 SON SLC7A2 GATA3 FAM219B VPS25 LIF FAM186B KATNIP BOC HOXD9 SLC6A3 CNP LNPEP INSYN2A EFNA1 ATXN2L TMEM260 MINK1 BCL9L ZBTB4 RAB43 GEMIN4 ARHGEF17 LIMK1 MNT OTP KDM3B SP8 HIVEP3 KPNA6 LRIT2 ADNP PPFIA3 H4C6 SPRY3 EML2 PKP1 RSPH9 SDC3 NF2 SCUBE3 MAPK3 HMGN2 SH3PXD2A TIMM22 NYAP1 DNHD1 HAND2 EPHB2 CUX1 FCSK FILIP1 COL5A2 CARD19 RAB22A KREMEN1 TMTC2 HACL2 BRPF3 PSKH1 ANKZF1 PTP4A1 PARP16 PSME2 HS2ST1 IAH1 KCNK5 ABTB3 SHKBP1 CFL2 TOR4A LRRC14 DNMT3A DMXL1 CORO7-PAM16 PRDM2 UBE2K WDR26 THEM6 H4C12 CERCAM H4C3 SORCS3 SIX4 H4C15 YPEL4 NAGK FIBIN ZC3H12B PDPK1 FMNL3 SLC71A2 TLNRD1 TNRC6A PGM2 PSTPIP2 MCAM COL13A1 GPX3 SNRK FAAP100 SMAD4 ACAP3 SLC6A7 CAMK2N1 CA12 KANK2 ABCC1 KRT13 NCAPD3 HDHD2 FLI1 SYNJ1 H3-5 H4C14 HEXIM1 ZNF655 TF MECP2 PHF8 IQCF2 HTR7 SMC2 RGS6 C1orf226 BTC SH2B3 MMP19 ZNRF3 GBA2 MRPS26 KCNJ9 CD79A ATF7IP RAB30 VPS13D DRD2 KHDRBS1 CYP2C18 ESRP2 SMC1A FBXO41 REPS2 ATG16L2 TCF7L2 GTF2B FGD3 ARID4B SEPTIN3 ZNF783 CNGA3 ARHGAP17 TRMT2A L3MBTL3 RANBP10 OLIG3 LSM14A KCNK13 FAM131A SCN2B DNAJC24 MAP4 UBE2V1 MOBP LRATD2 SS18L1 USP37 ADAMTS4 CPLX2 ARHGEF1 POGLUT1 TYSND1 IRF2 ZMYND11 PAX2 PPM1M H4C13 CRK ANKRD23 TECPR1 AVPR2 RND1 ESPL1 ADGRD1 HAS3 TJAP1 MAX IL9R TCN2 RALA SOFU1 MAK16 CATSPER2 NCKAP1L RASGEF1A MAJIN C8G BEND4 TLE4 EN2 LRP6 FAM153A KAT6A KLF12 LEMD3 TTC13 ARPP21 YY1AP1 APOBEC3C TMEM202 ZNF580 POTEF MYBL2 ANKMY2 DHDDS CIBAR2 RBBP6 EPHB6 ABCG4 CCDC120 DRGX SAMD4B AKAP19 IL6R CRHR1 ESCO1 HS1BP3 PTPN9 CCDC3 POLA1 IMPA2 PDE4D COL27A1 TICRR CHTF8 KLK5 FUZ SLC30A8 TMEM239 GMPPB CNOT6 RNF152 SLITRK3 SUV39H1 TMEM47 SPATA20 FBXO36 CABP7 C12orf42 CELF2 CAPNS1 KCNK2 KNDC1 RPS6KA1 SRSF2 UNC5D DYNLT3 RAF1 TTYH3 NALF2 AQP1 WDFY4 IPO11 VRK3 CAPRIN1 MAP3K3 VWA5A NOS1AP NOL4L CLEC2D BSPRY LPO PHETA2 HSF4 RIMS3 MYORG PLBD2 LMOD1 H4C8 POLE IL1B ATG4D TAL1 MON1B MBP MYO5A LRP5 PDSS2 CTNNBIP1 FAIM2 CEP350 KCNAB2 METRN EIF5 GOLGA4 ALDH2 FBXW11 COL24A1 SLC17A5 ART4 PCDH10 TNR HOXB5 RMND5B ASB5 SLC7A6 PNPLA2 NEO1 ELOVL5 SLC9A5 TXLNG ZFHX2 PLAAT5 PREX1 S100A13 SLC25A2 ZNF697 IQSEC3 BAZ2B CNOT2 MAGI3 PKN2 ALDH1L1 ATG4B PARD6B GAB4 KIAA1549 RASAL2 PRKAR2A EBF4 SORBS1 LYVE1 TBC1D16 KIF2A DAZAP1 RSBN1L CDS2 JOSD1 GLRX HIC1 RS1 CCNB3 RNF128 DDI2 ARPC1A ACKR2 GNB1 NMNAT2 AKR1C8 ZNF469 NOVA2 NUDT8 KCNQ5 BSN PHOX2A JAKMIP3 SP3 OAZ2 EDNRA FAM234B CHRFAM7A EFNA5 SLC17A7 SLC19A1 EIF5A2 ENTREP2 RAVER1 VCF1 GPRIN2 FRMPD3 TMEM229B SKIDA1 BMPR2 TCP1 PCDH17 DPF1 TMBIM4 APC2 GZF1 VNN2 WNT2B ZC3H10 MECOM PPP2R3C KLHL42 NAV3 FRY CLDN7 XYLT2 MEX3B REEP2 STXBP5L ST7L TTC5 ITSN1 SCN1B ADIPOR1 GATA2 CDHR1 ZNRF2 UBE2J1 MEX3A POU2F2 CPNE3 HCN4 EXOC7 NUTM2G CDC42EP1 RBFOX1 BTBD8 GATB CYP39A1 GABBR2 FHAD1 TMC8 WDR5 COL4A5 BMP1 DYRK1A XKR7 H2AC11 SRSF6 BRSK1 RPS6KB2 ARL10 SGCD ARL4C SRRM3 BRWD1 SLC5A6 MEF2C PELP1 EPHB3 TRIM66 SARM1 MKLN1 NEXN GPC4 CACNG4 COL11A1 CLINT1 MIB1 SH2D5 ADGRL1 ESRRA H2AC17 RNF151 OSCAR TM9SF4 MLLT6 PTPRU ELOF1 KIF20A CASP10 VMP1 FBRS AGO1 EDC3 TMEM151A H2AC16 FERMT2 ARHGEF15 TRIM32 ATP1B4 PSMD9 HS6ST1 APOBEC3D VASH1 C16orf89 ARHGAP31 NUDT17 MYLK RELT ABHD16A THSD4 MARCHF3 TNK1 MLXIP ARFIP1 SNX33 CACNA1C HPCAL4 UROC1 C11orf21 DDX11 SERPINB1 UST PTPA TGFB2 SYTL1 ARHGAP19 GRAMD1B OSBPL5 DCAF7 RAC3 ABCC5 FOXS1 ZFYVE1 CACNG2 MMP24 PDE4B DESI1 ALDH1L2 DIAPH1 UBTD1 FGF11 CDC20B SLC38A2 PDLIM7 LGALS12 CHD6 RAD51B NFIX GOLGA7B DPM2 NPTXR CRTC1 KLHDC10 ZNF365 SRSF9 SP1 CES3 SH3BP1 NAA15 FBXO10 GNB2 JADE2 DCX ACSL1 APOBEC3F GIGYF2 TRIOBP MUC1 RNF123 TRAF4 KCMF1 BASP1 CCDC32 TIPARP SCD EPHA10 PTCHD1 GOLGA6L2 RPS29 NRIP1 TMEM64 RNF214 ZMIZ1 HDIP1 HERC2 USP45 TMEM92 AOPEP NFATC4 ARID3B SCIN CHST7 PCMTD1 WNT11 MAGEA11 MAP3K1 GJC1 ACADVL RASSF1 H3-3B ZNF585B RUNX1T1 CEMIP2 VWC2L RTL10 STIM2 DMBT1 BCL2L14 SPHK2 PAX9 ZNF142 SLC39A5 PPIL2 PRIMA1 SLC6A12 PTK7 CFH PABPN1 TRAPPC2L KMT2E LRRTM4 H4C4 SEZ6 CRTC2 SUSD6 SLC4A4 DSTN NUMA1 FGA ANKRD13B ABTB1 ADCK1 API5 MIER3 MUTYH CHURC1-FNTB LANCL1 HAP1 LAPTM4A YWHAZ IVNS1ABP GARIN2 SDK2 KIF21B MUSTN1 ARHGEF4 ST6GALNAC6 ACTB STRAP LGSN CHST3 TSPAN11 ARID1B GALT BCDIN3D ITFG2 MTA3 DSN1 FUBP1 SNX19 DEFB119 VPS37C TSPAN15 HAPLN3 GAREM2 EGR3 VILL ANAPC15 ATXN1L WBP4 PRF1 CAMKK1 ZBTB34 PRKAA1 IQCF1 ATP8A2 CELF3 PLA2G4C LRRC10B ZFP91 CD27 FHIP1B NUFIP2 MN1 KMT2D PODNL1 ESYT1 PAFAH2 CCDC107 PURB RRAS2 NR3C1 SOX11 ENTPD8 MAGED4B EIF4EBP1

Column: Table_3.xlsx-PredictedTargets-target_ensembl
Caption: mirdb, pictar, pita, and targetscan databases. A total of 171 validated targets were found (**Supplementary Table 3**)  Click here for additional data file
Genes (1057): DMBT1 ARID4B OAZ2 PLAAT5 PARP16 NUTM2F PCDH17 CA3 SS18L1 MAFG HEXIM1 ARPC1A SBNO2 APLP1 EBF4 RGS6 FHIP2B EMB OPHN1 ETV6 ZNF585B DPF1 C8G FOXS1 LIN7A ZNF142 GOPC CDX1 SLC7A2 HTR7 STIM2 CABP7 ZNF423 ERMP1 PRKAR2A PTPA VSIG4 KANK2 TMEM260 RBFOX1 H4C6 SPEG SMG5 EXOC7 LRRC37A3 SGCD GZF1 FERMT2 BAZ2B STARD8 KCNK13 MTUS1 LRRC75A PNMA3 ACTR1B COL24A1 VWA5A SLC35A1 MRPS5 SYTL1 KIF3C PTK7 PHOX2A ABCB6 FBXO33 TNR OCSTAMP PIK3R2 ALDH1A2 IKZF1 ARHGEF2 LRRK2 SIX4 CACNA1I EPO ST6GALNAC6 TCHHL1 TTC7A CACNG4 TSPYL2 NPTX2 EN2 SLC39A5 KRT71 PLXNA2 ARHGEF12 RNF152 IL5 METTL14 ZNF697 ADCK5 H3-5 ELOVL5 LRATD2 IL9R CSPG4 BRWD1 UBFD1 MAP3K9 AOPEP MARCHF5 PWWP2A ZC3H7B COL4A5 POLE SLC4A4 SLC7A6 EFNA1 TTC5 FAM135B OSBPL5 DNAAF10 CHRM3 BCAP29 NFIX LRRC14 TMC8 GPM6A KCNAB2 ANKRD23 SARM1 ARID1B MN1 SMNDC1 CA12 CES3 TICRR SYN2 GORASP1 FSBP KDM5A CPNE3 SDK2 UBE2Z IRF5 NFATC4 IQSEC2 FAM133B CDS2 PPM1M TAL1 IL1B SP1 MLEC TMEM47 LRP5 BTBD8 SLC17A7 ANKMY2 GNB2 ZNF783 SIX1 TCF7L2 SHISA6 CASP10 DEFB119 NTRK3 IL6R TMEM239 EML2 SDC3 OTP FHAD1 ZFHX3 ACADVL LRRC10B MYO5A ZNF365 PHYHIP SH2B3 ZNF385D CUX1 SMAD4 SORBS1 NFKBIB TIAM2 MTCL2 PCMTD1 NAGK XKR7 DECR1 ULK2 LSM14A MAP3K1 HOXD9 BRPF3 TSC2 RBM8A CAPNS1 EIF5 CELF3 GOLGA7B SOFU1 ARHGAP19 H4C15 SLC9A5 SPHK2 DYRK1A RTL10 RND1 ARHGEF15 KCNK5 NPRL3 CD1E COL27A1 ABI2 CDH3 CHTF8 COL5A2 CRTC1 CRTC2 SYNJ1 ASB5 XYLT2 PRDM2 NRSN1 DNAJA4 GOLGA6L2 PTP4A1 MAMDC2 CELF2 STAT6 MAGEA9 NTNG1 FUBP1 EPHA10 FAM219B CNOT6 CACNB3 TEX22 NXPH3 DSN1 ENTREP2 FGA NFATC3 SP3 REPS2 CAMK2D MYORG MINK1 MARCHF8 ART4 KHDRBS1 H2AC13 PPFIA3 VPS13D ASB6 AKAP19 CLINT1 GBP4 ATP5F1E NUDT8 ATXN2L FAIM2 TLNRD1 ELOF1 BATF2 SMC2 GJC1 DRGX RAD51B THRA PRX ZBTB7C FAM199X PAK2 SLC25A48 LMOD1 H4C9 GPX3 SCUBE3 SYNE1 HERC2 SOX11 ACSL1 ZNF469 MUTYH ACIN1 SUSD6 RPS6KB2 SH3BP1 ANKRD11 RPS29 ARB2A SH3GL1 VNN2 C12orf42 TGM4 DPM2 SCART1 SPRY3 RS1 H4C3 VPS25 KCNJ9 KLF6 LARP4B PDE4B SUV39H1 FAXDC2 MIB1 POU2F2 METRN KMT2E CYP1A1 SAMD14 KNDC1 LILRB4 CHST7 NECTIN2 GPSM1 EEF1AKMT3 BRSK1 H4C13 MKLN1 AVPR2 CACNG8 HAPLN3 BOC IQCE F13A1 LYVE1 SHKBP1 SCN1B ANAPC15 ITSN1 FGF11 PPARD ADAMTS14 FAM234B WDR5 DCAF7 NUDT18 EPHB2 RPS6KA1 SRSF9 ADAP2 TECPR1 TIPARP KDM3B TMEM64 LRIT2 CENPO KLHDC7A NUCB2 NUTM2G RIMS3 TPRA1 SCN2B MYO1B RAB30 ZNHIT2 FAM86B1 FUZ THEM6 NFASC TTYH3 MECP2 TCF19 MAGI3 RSBN1L GNB1 MAN2C1 ESCO1 IGF1R ITM2B PSMD3 RBBP6 NAMPT AOC1 H4C14 SCD TSKU SEPTIN3 BCAR1 IVNS1ABP KATNIP ACTB ANKZF1 NPTXR PSMD9 PODNL1 SKIDA1 CRHR1 KMT2D CADM3 ABTB1 PHETA2 APC2 ECSIT BCDIN3D CTNNBIP1 GABBR2 BSN KIF20A USP45 CCDC149 ADCY6 CPNE1 CERCAM CHRNA7 SLC1A1 IL20RB PRF1 RIMBP2 C11orf21 KIAA1755 LIMK1 GATB XIRP1 STXBP5L RASGRP2 RPP14 REEP2 IQCF2 SGIP1 DLGAP2 NOS1AP HRH3 USP37 IKZF4 NMNAT2 UROC1 ABCG4 TPGS2 MARCHF3 YY1AP1 MAGED4B RUFY2 NUTM2B NRIP1 RNF151 FRMPD3 PGAP3 SLC25A11 CEMIP2 NAA15 LNX2 BCL9L NAV3 KIAA1549 PPP5C PIGL PKN2 PSTPIP2 ATP8A2 RBPMS CDHR1 TSPAN15 WDR26 PAX9 MUC1 TSPAN11 PELI3 MECR SIRT3 MKRN1 ATOSB ADNP DBN1 RELT LRRTM4 PLA2G4C NDOR1 SRRM1 EFNA5 MECOM RAB22A HAP1 ARPP21 FLNA HDHD2 ESPL1 ST7L CNOT2 GATA2 EIF4EBP1 CNGA3 LIF CD79A IQCF1 API5 CHURC1-FNTB HIF1AN HDIP1 SMC1A INSYN2A MON1B UBN2 GAB4 RFWD3 APOBEC3F VRK3 HM13 CHRFAM7A PKP1 FAAP100 ATG4D GRK6 KIF2A LRP6 RAF1 HCN4 MYLK RCVRN RAP2B PCSK6 DCX FLI1 SLC71A2 TSPYL5 PLEKHA1 IKZF2 LNPEP VPS37C SLC5A6 MGAT5 ZNF638 PLPPR2 CACNG2 CCNB3 SON SMYD5 RELL2 ODF2 SNAPC2 PLEKHG3 FILIP1 DLX3 VCF1 SMG1 IQSEC3 HAND2 PLBD2 ZNF827 UST SAMD4B PPP2R3C VWC2L DLG4 RAB3B PCF11 HIVEP1 BASP1 JADE2 KRT13 FBXO36 ZFYVE1 CREBZF CAMK2N1 MAP4 WBP4 DMXL1 HIVEP3 CORO7-PAM16 HAS3 FANK1 ZNRF2 EDNRA CHKB PIWIL3 HAUS1 OSCAR MTA3 CALU ZMYND11 NUFIP2 MEX3A PLCB1 TCN2 CRK PSKH1 ARL10 KSR2 ATF7IP SEMA4G KLHL42 TRMT2A HACL2 SLC8A1 LANCL1 RAC3 TIAM1 PSME2 COL11A1 CEP350 ALDH2 VASH1 PARD6B MYO1C ABCC1 RUNX1T1 GIGYF2 PIN4 ALDH1L1 MRNIP BRINP2 ATG4B WNT2B EPHB6 ZFC3H1 ACHE TMBIM4 H4C7 JOSD1 RNF125 HS6ST1 KCNK2 APOBEC3D ONECUT2 MAP3K3 CHD6 BLTP3A TAB1 XCR1 KDM7A ZMIZ1 FANCG CIBAR2 CREB1 PHF8 RNF128 RALA ARHGAP31 SYNGAP1 DIAPH1 NUDT17 ZDHHC5 CCDC120 AGO2 CLDN7 GRIA3 TXLNA SH2D5 ENTPD8 MEX3B FBXW11 CNP TMEM92 SP8 IL18BP ARFIP1 CTC1 TESK2 CPLX3 C2CD2L B4GALT2 ELOVL6 YES1 COL13A1 MUC22 EDC3 MBNL3 MMP24 ATXN2 PDCD1 PPP2R2C PDLIM7 CLEC2D ADGRD1 TSNAXIP1 DSTN ZBTB4 ARHGEF4 OTX2 DDI2 H4C8 RPL4 CAMKK1 ATP1B4 STRAP RABEPK RGS9BP TRIOBP ESRP2 IMPA2 TCP1 GSG1L BEND4 ITGA5 CDC20B KLHDC10 CCDC97 ERP29 PTCHD1 TMEM202 FBRS SNRPA1 FBXW5 SRRM3 H4C5 ZC3H12B NCAPD3 SNPH SPATA20 HES5 OLFML2A DNAJB1 SH3PXD2A WDFY4 KRTAP10-3 CACNA1C STRIP1 FOXP4 PGPEP1 HPCAL4 H4C4 HS2ST1 GBA2 CATSPER2 ABHD16A BMP1 ZNF655 UBTD1 ZNF436 PACSIN1 HSF4 LEFTY2 LYNX1 CHCHD3 CC2D1A SLC17A5 H2AC11 KIF21B WRAP53 ITFG2 ZDHHC9 UBE2K KDM6B UBE2W RAVER1 FRY PTPRU NYAP1 ADGRL1 SLC12A7 ADARB1 TBC1D25 DAPL1 MAPK3 FMNL3 CELF5 PTPRD FCSK MAX SPTBN2 TENT4B TLE4 NUTF2 MRTFA MEF2C EPHB3 LIMS2 ACKR2 ENTHD1 FBXO41 CYP39A1 TRIM32 UBE2J1 ADIPOR1 GARIN2 GLRX MCAM ACAP3 LGR4 WDR74 ADAMTS4 KIAA0319L PCDHGC3 CHP2 MMP19 CARD19 ACOT7 PDPK1 MAP1B WNT11 GOLGA4 DRD2 KLK5 SEZ6 TYSND1 CYP2C18 GMEB1 KREMEN1 ENHO FOXN1 TBC1D16 HMGN2 GEMIN4 SNX19 TOR4A IAH1 PRIMA1 YPEL4 FIBIN MLXIP TMEM151A ZC3H10 PTPN9 COPZ1 SERINC5 TIMM22 ESRRA LPO NRF1 SRSF6 MAN1C1 FAM186B UBE2V1 NF2 RASSF1 ARHGAP17 TRAPPC2L RNF213 S100A13 GALNT13 C1orf226 SPATA32 KCMF1 GRIA2 TGM5 ZBTB33 THSD4 CCDC3 ATP6V0B IP6K1 GPRIN2 PIM1 CFH FAM222B CDT1 BICDL1 NEO1 GUSB ARHGAP32 ARHGEF1 AGO1 ABTB3 EBF3 C17orf107 EIF5A2 CTIF SYNGR1 LVRN HIC1 ZNF132 H2AX VMP1 ESYT1 PGM5 DAZAP1 NPAS4 CIRSR TRIM66 FHIP1B MLLT6 H4C11 PGM2 SYT6 TF AEN LEMD3 GRAMD1B CFL2 MAJIN ZSCAN5B CHST3 PPIL2 CD6 RMND5B SNX15 SMARCC2 ANKRD52 MAGEA8 SLC6A3 SORCS3 SLITRK3 NRP2 ZNRF3 POGLUT1 STYXL1 UBE2I RSPH9 SHMT2 AQP1 SLC30A8 FOXP1 EIF4E2 TJAP1 DDX11 PLAT MED1 IPO11 DNAJB5 DNHD1 NUMA1 HS1BP3 MIER3 ALDH1L2 CPLX2 TWNK CHCHD5 MAK16 SMPD3 GALT TNK1 SHROOM4 BSPRY NALF2 ANKRD13B TMEM229B RANBP10 TM9SF4 LGALS12 FAM153A KCNQ5 BCL2L14 ALDOC PABPN1 ERO1B ZHX1-C8orf76 LAPTM4A YWHAZ GFRA1 SNRPB CHL1 DHDDS ALPK3 PELP1 MYBL2 NSD1 FBXL2 RASGEF1A PREX1 GRM2 ZFP91 SLC38A2 ZNF148 ARL4C SLC6A12 BTC RNF34 MBP NKPD1 HOXB5 ARHGEF17 RALGDS RRAS2 C16orf89 ATG16L2 IKBKG MYO19 OGT POLA1 ZBTB34 RASAL2 TMTC2 ACSS2 TRAF4 OLIG3 FAM131A ZNF3 INHBA PDE4D ZNF580 EGR3 MAGEA11 ZSWIM5 TMEM164 DNMT3A TXLNG LGSN MRPS26 PAX2 PURB CCDC107 GMPPB RNH1 APOBEC3C DUSP16 ZNF618 TMEM268 TNRC6A GLYCTK SDS MNT RAB43 GTF2B H3-3B BMPR2 TTC13 CD27 ZFHX2 ABCA13 SLC6A7 SRSF2 TMEM121B VILL USP9X PRKAA1 FBXO10 HAX1 DYNLT3 ADCK1 NXPH1 SLC25A2 H4C16 IRF2 CAPRIN1 TGFB2 KAT6A SNX33 NEXN CDC42EP1 L3MBTL3 DDX6 FGD3 NCF4 NCKAP1L DYNC1I1 PSMD14 KPNA6 PTPRT KLF12 CCAR2 POTEF PICALM PNPLA2 MAPRE2 SLC19A1 NR3C1 ABCC5 PAFAH2 DNAJC24 CLCN5 ARID3B NOVA2 PDSS2 MOBP RNF214 ATXN1L UNC13B RNF123 PCDH10 NOD2 GPC4 GATA3 SCIN GAREM2 UNC5D DESI1 SERPINB1 LOXL4 NOL4L SNRK CENPP CCDC32
